Paper: PMC13572827 (part 2 of 2)
Gene lists read by software from the paper's tables and supplementary files (Rummagene). Names were converted to human gene symbols, whatever the organism studied; row order is not kept.

Column: ADVS-9999-e77562-s001.xlsx-up_shNSUN2_vs_sh_NC_RNA_seq-gene_name; ADVS-13-e77562-s001.xlsx-up_shNSUN2_vs_sh_NC_RNA_seq-gene_name
Genes (425): ABCA1 ABHD8 ABLIM1 ACOXL ACSS3 ACTG2 ACTRT3 ADAMTS17 ADAT3 ADGRL3 ADORA2B AHR AIFM2 AK5 ALX1 ANGPT2 ANGPTL2 ANKH ANKRD2 ANO2 ANXA3 ANXA8 ANXA8L1 ANXA9 APOL1 ARHGAP22 ARHGAP40 ARL2BP ARL6IP4 ARMS2 ASRGL1 AUTS2 BARX2 BATF3 BCL7A BDKRB1 BDKRB2 BEST3 BOK BTN2A1 BTN3A1 BTN3A2 BTN3A3 C1GALT1C1L C1orf53 C5 C5orf63 C6orf132 C8G CA8 CABYR CACNA1D CADM1 CARD16 CASP1 CATSPERT CAVIN1 CCDC149 CCDC60 CCDC89 CCNO CD163L1 CDH2 CDX2 CEL CELF2 CENPS CERK CERS4 CHAC1 CIMAP1B CLDN1 CMTM7 COL17A1 COL1A2 COL2A1 COL9A2 COLGALT2 CORIN CPAMD8 CPLX2 CPQ CREB3L3 CSF1R CSMD1 CSTA CT45A2 CTHRC1 CTNNA3 CTSF CTSS CXCL16 CXCL2 CXorf49 CYP1A1 CYP27A1 CYP2U1 DACH1 DCTN3 DDAH1 DLG2 DMKN DMTN DNAAF11 DNAH8 DNAI3 DPP4 DTX1 DTX3L DZIP1 EBI3 EDIL3 EFHD1 EHHADH ELAPOR1 EMP2 EPHA2 EPHB6 ERAP2 ESYT3 EYA4 FAHD2B FAM110C FAM111A FAM111B FAM53A FBLN5 FBXL7 FBXO16 FBXO17 FLRT3 FRMD4B FSTL5 FZD2 GABBR2 GABRP GALR2 GBP3 GCNT2 GDF3 GGT5 GLI3 GMPR GNG10 GPR143 GPR156 GPR176 GPR87 GPRC5A GSTO1 H1-3 H2BC11 H2BC12 H2BC17 H4C15 H4C8 H4C9 HAND1 HCAR2 HENMT1 HEXIM2 HLA-DRB1 HLTF HOXB3 HOXB4 HOXB7 HPDL HRCT1 HSPA6 HTR1D IAH1 ICA1 IFI35 IFIH1 IFIT2 IFIT3 IFITM3 IFNE IKBKE IL15 IL15RA IL20RA IL27RA IL32 IL36RN INPP1 IP6K3 IRF1 ITGA11 ITGA2 ITGB8 ITM2A ITPKB ITPR3 IVD IZUMO1R JUN KCNE4 KCNMB4 KIAA0040 KRABD1 KRT17 L1CAM LARGE2 LDHA LGALS3BP LGALS9 LRP1B LRRN4 MAB21L4 MANSC1 MAP10 MAP3K13 MATN4 MBOAT1 MCF2 MCOLN3 MDGA2 MESP2 MFSD2A MORN4 MPP1 MPZL2 MSRB3 MT2A MYL11 MYPN NANOS1 NAP1L3 NBPF4 NEURL3 NIBAN1 NIPAL2 NLGN4X NLRP2 NNMT NPL NPNT NPPB NRN1L NSG1 NT5DC2 NTNG1 OAS1 OAS3 ODAM OLFML1 OR2B6 P2RY2 P3H2 P4HTM PAK6 PARD6A PARP9 PATL2 PCDH11X PDGFRB PDK2 PDZRN3 PER3 PHACTR1 PIERCE2 PIP5K1B PLA2G3 PLAAT4 PLAC8 PLAC8L1 PLAC9 PLAU PLD5 PLEKHG4B PNPLA3 PPP1R14A PPP1R3G PRKAA2 PRLR PRR15 PRSS51 PRTFDC1 PSMB10 PTAFR PTGES PTPN13 PTPRZ1 RAB44 RALBP1 RASAL1 RASGEF1B RCBTB2 REPS2 RFLNA RGL2 RHBDD1 RHOV RIGI RIPOR1 RLN2 RND3 RNF144B RNF152 RNF17 RNF182 RNF222 RNF5 ROR1 RUBCNL RYR2 S100A13 SAMD9 SCAMP3 SCARA3 SCD5 SEC14L4 SHFL SHISA2 SIRPB1 SLC15A3 SLC16A13 SLC17A4 SLC18B1 SLC25A20 SLC25A22 SLC26A8 SLC2A6 SLC45A3 SLC5A1 SLC6A11 SLC7A4 SLC9B2 SLCO4C1 SLCO6A1 SLFN5 SMIM22 SMIM9 SMKR1 SNAI2 SOCS1 SORBS1 SPAG8 SPATA17 SPATA6L SPATC1L SPSB4 SPTSSB SRGAP3 SSPN ST14 STEAP2 STK39 STON2 SULT2A1 SUSD2 SYNPO2L TACSTD2 TAPBPL TAS1R3 TAX1BP3 TBC1D3E TBC1D3H TCEA3 TCEAL7 TCN2 TDRD7 TECTA TGFBI THBS1 THSD1 TIPE3 TLR3 TMEM108 TMEM132E TMEM207 TMEM216 TMEM229B TMEM232 TMEM240 TMEM25 TMEM51 TMIGD2 TMPRSS3 TNFRSF10D TNFRSF19 TNFSF13B TNS1 TP53AIP1 TRAF5 TREM2 TRIM25 TRIM29 TRIM61 TRIM74 TRIML1 TRPM6 TRPV6 TSHR TTLL7 TUBA8 TXNDC2 TYMP UBA7 UBE2L5 UBE2QL1 UPK2 URAD VNN2 VTCN1 WNT7B WSCD1 XIRP1 ZNF222 ZNF229 ZNF239 ZNF257 ZNF285 ZNF30 ZNF35 ZNF404 ZNF462 ZNF469 ZNF485 ZNF564 ZNF620 ZNF621 ZNF691 ZNF780B

Column: ADVS-9999-e77562-s001.xlsx-down_shNSUN2_vs_sh_NC_RNA_seq-Gene_id; ADVS-13-e77562-s001.xlsx-down_shNSUN2_vs_sh_NC_RNA_seq-Gene_id
Genes (925): A1BG AADACL3 AANAT ABCA3 ABCA4 ABCB4 ABHD12B ABLIM2 ABLIM3 ABTB3 ACAD11 ACAN ACMSD ACSBG1 ACTA2 ACY1 ADAM11 ADAMTS13 ADAMTS20 ADCY3 ADCY7 ADD2 ADGRA2 ADGRD1 ADGRE2 ADGRG3 AFAP1L2 AFF2 AHNAK2 AIFM3 AJAP1 AKNAD1 AKR1B15 ALOX15 ALOX15B ALPK3 AMELY AMN ANG ANGPT4 ANK1 ANKDD1B ANKRD13B ANKRD33 ANKRD36C ANKS1B ANO1 ANO5 AOC3 AOX1 APBB1IP APOA2 APOBEC2 AQP1 AQP2 AQP3 AQP7 ARAP3 ARHGAP15 ARHGAP42 ARHGAP6 ARHGEF25 ARHGEF4 ARHGEF40 ARID5B ARK2C ARMCX2 ARMH4 ARSI ARSL ART4 ARVCF ASB5 ASCL1 ASCL2 ASGR1 ASIC3 ASIC4 ASNS ASPG ASPNAT ASXL3 ATL3 ATP8B3 ATXN7 AXDND1 B3GNT3 B4GALNT1 BACE2 BAHCC1 BAIAP3 BCAS1 BCL6 BCL6B BDNF BEGAIN BIN2 BMP6 BOLA1 BRDT BRME1 BST2 BTG4 BTNL9 C14orf39 C19orf67 C1QL1 C1QL4 C1QTNF6 C1RL C2CD4C C2orf72 C3orf18 C5orf58 C7orf57 C9orf153 CACNA1F CACNA1G CACNA1H CACNA1S CACNB3 CACNG6 CADM3 CALHM2 CALY CAMK1D CAMK2N1 CAND2 CAPG CAPS2 CARD6 CASKIN1 CASP14 CASQ1 CBLN3 CBY2 CCBE1 CCDC136 CCDC144A CCDC169 CCDC180 CCDC192 CCDC28B CCDC62 CCDC8 CCND2 CCNP CCR1 CCR7 CD164L2 CD19 CD207 CD36 CD37 CD38 CD4 CD40 CD53 CD6 CD7 CD70 CDC42EP2 CDH15 CDH23 CDH5 CDK5R2 CDR2L CDRT15 CEACAM19 CELA1 CELF5 CES1 CFAP46 CFAP74 CFAP96 CFHR3 CGA CGB3 CGB5 CGB8 CGREF1 CHODL CHRM4 CHRNG CHST15 CIB3 CILP2 CIROP CKMT1A CKMT1B CLDN19 CLEC2L CLEC4F CLEC7A CMKLR2 CNGB3 CNTNAP1 CNTNAP5 COCH COL16A1 COL18A1 COL24A1 COL26A1 COL6A1 COL6A2 COL6A3 COL7A1 COLEC11 CORO1A COX7B2 CPA2 CPED1 CPLX1 CPT1C CRACR2A CREB3L1 CRIP2 CRIP3 CRLF1 CRYBA1 CRYBA4 CRYGS CSAG1 CSH1 CSH2 CXCL14 CYP26B1 CYP3A5 CYP4B1 CYSLTR2 CYTIP DACH2 DACT2 DAGLA DAW1 DDX3Y DDX53 DEPDC7 DES DIO2 DIPK1C DIRAS1 DIXDC1 DKK3 DLG4 DLL3 DLX2 DMC1 DNAH1 DNAH3 DNASE1L3 DNM1 DNMT3L DPEP3 DPPA3 DPPA4 DPY19L2 DPYSL5 DSG1 DTNA DTNB DUSP23 DYNC1I1 EBF4 EBLN2 ECI2 ECM1 EEF1A2 EFCAB12 EFNA2 EFNB3 EGR1 EHD2 EHD3 EIF1AY EIF4E1B EIF4EBP3 ELOVL3 EMID1 EML1 EML5 EMP3 ENO2 ENTPD2 EPHB2 EPHX2 EPO EPSTI1 ESRRG ETV4 ETV7 EVPL EXTL1 EZHIP F12 FABP7 FAM171A2 FAM217A FAM50B FAR2 FAS FASLG FBN3 FBXO2 FBXO41 FBXO44 FCGRT FFAR4 FGF11 FGF12 FGF14 FGF22 FGFRL1 FGL1 FKBP10 FKBP1B FKBP5 FLNC FLT4 FMNL3 FMOD FNDC4 FOSL2 FOXC2 FOXF2 FOXL1 FOXL2NB FOXRED2 FSD2 FUT3 FYB1 GABRB3 GAL3ST4 GALNT14 GALNT17 GALNT9 GALR3 GARNL3 GBP2 GBP4 GBP5 GCNA GDA GH2 GJA5 GLB1L2 GLB1L3 GLI1 GNG7 GP1BA GPAT2 GPD1L GPR155 GPR158 GPR32 GPR45 GPR63 GPR78 GPR85 GPRC6A GPRIN1 GPSM1 GPX3 GREB1 GRID2 GSDMB GSDMD GSTM5 H2BW2 HAGHL HAL HAPLN3 HCAR1 HCN2 HDGFL3 HEPHL1 HES7 HEY1 HEYL HGD HLA-G HMGCS2 HMOX1 HMX1 HOXB13 HOXC10 HOXC4 HOXC6 HOXC9 HPN HPSE HS3ST1 HSD11B2 HSD17B14 HSPA12A HSPA2 HSPB1 HTRA3 HTRA4 HVCN1 ICAM5 IFI16 IGDCC4 IGSF8 IL12A IL16 IL21R IL23R IL2RB IL2RG IL36R IL6 IMPDH1 INHA INSIG1 INSL6 INTU IQCH IQCM IRX3 ITGA1 ITGB2 ITGBL1 JAKMIP3 JMJD7-PLA2G4B JPH1 KANK3 KASH5 KATNAL2 KCND3 KCNE3 KCNH3 KCNJ13 KCNJ6 KCNJ8 KCNK10 KCNK5 KCNK9 KCTD17 KDM5D KIAA1210 KIAA1671 KIF12 KIF21B KIF26A KIF5A KIF5C KLC3 KLHL11 KLK2 KLK7 KNDC1 KRABD2 KREMEN2 KRT14 KRT81 L1TD1 LAMB3 LAP3 LBH LCNL1 LDHD LENEP LEP LFNG LGALS1 LGALS12 LHB LHX2 LHX8 LIMCH1 LINGO1 LIPG LMO1 LMOD2 LOC102724428 LOC728743 LRRC32 LRRC36 LRRC63 LRRC8E LTBP4 LTK LY6K LZTFL1 MAGEA10 MAGEA11 MAGEA12 MAGEA3 MAGEA4 MAGEA6 MAGEB1 MAGEB16 MAGEB2 MAGED1 MAGEL2 MAMDC2 MAOA MAP4K1 MAP9 MAPK10 MAPK11 MAPK15 MAST1 MATR3 MCAM MCCC2 MCEMP1 ME1 MEIOB MEIS3 MGST1 MICALL2 MILR1 MLXIPL MMP15 MMP17 MMP2 MMP9 MN1 MPP3 MRC2 MRGPRX2 MSR1 MTMR7 MTUS2 MUC4 MX2 MYLK MYLK4 MYMX MYO15B MYO18B MYO1D NBPF14 NBPF26 NCALD NCCRP1 NCR3LG1 NDRG2 NDRG4 NEB NEFH NEIL2 NES NEU2 NEURL1B NFIA NKD1 NKX2-2 NLRP1 NOTCH2NLA NPDC1 NPIPB6 NR1H4 NR4A3 NRN1 NRTN NRXN2 NSUN2 NSUN7 NTF3 NTN5 NXPH3 NXPH4 NYAP1 NYNRIN OBSL1 ODAD1 ODAD3 ONECUT1 OPHN1 OPN5 OPRK1 OPRL1 OR51B5 OR7C1 OSMR OTX2 P2RX7 PADI3 PAEP PAH PAK3 PALM3 PAPLN PARP12 PAX6 PCBP4 PCDH18 PCDHGA3 PCOLCE PCP2 PDE1A PDE1B PDE1C PDE2A PDE4B PDE5A PDE6C PDE9A PDPN PDZD7 PELI1 PGBD5 PHF19 PI15 PIGZ PIK3R5 PIWIL2 PLB1 PLCB2 PLCH1 PLD6 PLEKHG4 PLGLB2 PLK5 PLOD1 PLP1 PLPPR2 PLPPR3 PLTP PNPLA7 POLE4 POMK PORCN POTEF POTEG POU2AF1 PPFIA3 PPIL6 PPM1E PPM1J PPM1N PPP1R13B PPP4R3C PPP4R4 PRELID3A PREX1 PROX2 PRPH2 PRR9 PRRT1B PRRT2 PRSS21 PRSS53 PSAPL1 PSD PSG3 PSTPIP1 PTGDS PTPRS PVR PXMP4 QTGAL RAB3D RAD54B RAI1 RAMP1 RAP1GAP RAPGEF3 RARG RASD2 RASEF RASGEF1C RASGRP1 RASIP1 RBFOX3 RBM44 RBM46 RBMY1A1 RBMY1B RBMY1D RBMY1E RBMY1F RBMY1J RCN3 RCOR2 REEP6 REL RELL2 RGPD8 RHBG RHOBTB3 RIMBP2 RIT2 RNASE1 RND2 RNF157 RNF212B ROBO3 RPL3L RPS4Y1 RPS6KA2 RRAGD RSPH10B2 RTBDN RTN4RL1 RYR1 S100A5 S100A6 S100A9 S1PR5 SAA1 SACK1F SALL2 SAMD11 SAMD5 SARDH SAT2 SAXO3 SBSN SCARB1 SCHIP1 SCIN SCNN1D SDC2 SEL1L3 SELENBP1 SEMA4A SEMA4G SEMA6B SEMA6C SERPINB6 SFXN3 SH2D1B SH2D2A SH3BGRL SH3TC2 SHC2 SHF SHH SHOX2 SHROOM4 SIK1 SIPA1L2 SLC12A3 SLC13A4 SLC14A2 SLC16A12 SLC16A2 SLC17A7 SLC1A2 SLC1A6 SLC1A7 SLC25A12 SLC26A4 SLC28A2 SLC2A4 SLC30A3 SLC34A2 SLC35E4 SLC35G2 SLC38A3 SLC41A1 SLC44A5 SLC49A3 SLC4A3 SLC4A9 SLC5A10 SLC5A11 SLC6A16 SLC6A19 SLC7A2 SLC8A1 SLCO1A2 SLCO1B1 SLCO4A1 SLITRK5 SMAD6 SMARCB1 SMARCD3 SMIM10L2A SMIM30 SMIM47 SMO SNAI3 SNCA SNCAIP SNX15 SORL1 SOX8 SPACA6 SPAG1 SPANXC SPANXN5 SPATA18 SPATA20 SPATA32 SPDYE2 SPEG SPESP1 SPHK1 SPINK5 SPMIP5 SPMIP8 SPMIP9 SPON2 SPRY4 SPTBN2 SPTBN4 SRRM5 SSTR2 SSX4B ST6GALNAC3 ST6GALNAC4 ST6GALNAC5 STAB1 STAC2 STARD8 STMN3 STPG4 STRC SULT1A1 SUSD3 SVOP SYN2 SYN3 SYNGAP1 SYNGR4 SYT5 TAF1L TBC1D10C TBC1D16 TBL1Y TCAP TDRD12 TENM1 TERT TET3 TEX14 TEX19 TFAP2B TFF1 TFF2 TFPI TGFB1 THEM5 THPO THSD7A TKTL1 TLE2 TLE6 TLR7 TMC3 TMC6 TMC8 TMCO4 TMEM130 TMEM163 TMEM178B TMEM184A TMEM200B TMEM220 TMEM269 TMEM31 TMEM59L TMPRSS4 TNFAIP2 TNFRSF1B TNFRSF8 TNNI3 TPM2 TPPP TRIL TRIM17 TRNP1 TSC22D3 TSKS TSPAN18 TSPEAR TSPO TTC22 TTC39A TTLL10 TTYH2 TUB TUBA4A TXNIP UBAP1L UCN2 UCP2 UGT2A1 ULBP2 UNC13A UNC79 UNC93A USP37 USP9Y UTY VASH1 VASH2 VAV3 VDR VPREB3 VSIR WDR7 WDR90 WIPF1 WNK2 WNT10B WNT5A XAGE3 XIRP2 XKR6 YBX2 YPEL2 ZCCHC24 ZDHHC8 ZFY ZNF175 ZNF23 ZNF296 ZNF300 ZNF366 ZNF385C ZNF532 ZNF608 ZNF610 ZNF699 ZNF831 ZNF99 ZP3 ZSCAN1 ZSCAN32

Column: ADVS-9999-e77562-s001.xlsx-down_shNSUN2_vs_sh_NC_RNA_seq-gene_name; ADVS-13-e77562-s001.xlsx-down_shNSUN2_vs_sh_NC_RNA_seq-gene_name
Genes (922): A1BG AADACL3 AANAT ABCA3 ABCA4 ABCB4 ABHD12B ABLIM2 ABLIM3 ABTB3 ACAD11 ACAN ACMSD ACSBG1 ACTA2 ACY1 ADAM11 ADAMTS13 ADAMTS20 ADCY3 ADCY7 ADD2 ADGRA2 ADGRD1 ADGRE2 ADGRG3 AFAP1L2 AFF2 AHNAK2 AIFM3 AJAP1 AKNAD1 AKR1B15 ALOX15 ALOX15B ALPK3 AMELY AMN ANG ANGPT4 ANK1 ANKDD1B ANKRD13B ANKRD33 ANKRD36C ANKS1B ANO1 ANO5 AOC3 AOX1 APBB1IP APOA2 APOBEC2 AQP1 AQP2 AQP3 AQP7 ARAP3 ARHGAP15 ARHGAP42 ARHGAP6 ARHGEF25 ARHGEF4 ARHGEF40 ARID5B ARK2C ARMCX2 ARMH4 ARSI ARSL ART4 ARVCF ASB5 ASCL1 ASCL2 ASGR1 ASIC3 ASIC4 ASNS ASPG ASPNAT ASXL3 ATL3 ATP8B3 ATXN7 AXDND1 B3GNT3 B4GALNT1 BACE2 BAHCC1 BAIAP3 BCAS1 BCL6 BCL6B BDNF BEGAIN BIN2 BMP6 BOLA1 BRDT BRME1 BST2 BTG4 BTNL9 C14orf39 C19orf67 C1QL1 C1QL4 C1QTNF6 C1RL C2CD4C C2orf72 C3orf18 C5orf58 C7orf57 C9orf153 CACNA1F CACNA1G CACNA1H CACNA1S CACNB3 CACNG6 CADM3 CALHM2 CALY CAMK1D CAMK2N1 CAND2 CAPG CAPS2 CARD6 CASKIN1 CASP14 CASQ1 CBLN3 CBY2 CCBE1 CCDC136 CCDC144A CCDC169 CCDC180 CCDC192 CCDC28B CCDC62 CCDC8 CCND2 CCNP CCR1 CCR7 CD164L2 CD19 CD207 CD36 CD37 CD38 CD4 CD40 CD53 CD6 CD7 CD70 CDC42EP2 CDH15 CDH23 CDH5 CDK5R2 CDR2L CDRT15 CEACAM19 CELA1 CELF5 CES1 CFAP46 CFAP74 CFAP96 CFHR3 CGA CGB3 CGB5 CGB8 CGREF1 CHODL CHRM4 CHRNG CHST15 CIB3 CILP2 CIROP CKMT1A CKMT1B CLDN19 CLEC2L CLEC4F CLEC7A CMKLR2 CNGB3 CNTNAP1 CNTNAP5 COCH COL16A1 COL18A1 COL24A1 COL26A1 COL6A1 COL6A2 COL6A3 COL7A1 COLEC11 CORO1A COX7B2 CPA2 CPED1 CPLX1 CPT1C CRACR2A CREB3L1 CRIP2 CRIP3 CRLF1 CRYBA1 CRYBA4 CRYGS CSAG1 CSH1 CSH2 CXCL14 CYP26B1 CYP3A5 CYP4B1 CYSLTR2 CYTIP DACH2 DACT2 DAGLA DAW1 DDX3Y DDX53 DEPDC7 DES DIO2 DIPK1C DIRAS1 DIXDC1 DKK3 DLG4 DLL3 DLX2 DMC1 DNAH1 DNAH3 DNASE1L3 DNM1 DNMT3L DPEP3 DPPA3 DPPA4 DPY19L2 DPYSL5 DSG1 DTNA DTNB DUSP23 DYNC1I1 EBF4 EBLN2 ECI2 ECM1 EEF1A2 EFCAB12 EFNA2 EFNB3 EGR1 EHD2 EHD3 EIF1AY EIF4E1B EIF4EBP3 ELOVL3 EMID1 EML1 EML5 EMP3 ENO2 ENTPD2 EPHB2 EPHX2 EPO EPSTI1 ESRRG ETV4 ETV7 EVPL EXTL1 EZHIP F12 FABP7 FAM171A2 FAM217A FAM50B FAR2 FAS FASLG FBN3 FBXO2 FBXO41 FBXO44 FCGRT FFAR4 FGF11 FGF12 FGF14 FGF22 FGFRL1 FGL1 FKBP10 FKBP1B FKBP5 FLNC FLT4 FMNL3 FMOD FNDC4 FOSL2 FOXC2 FOXF2 FOXL1 FOXL2NB FOXRED2 FSD2 FUT3 FYB1 GABRB3 GAL3ST4 GALNT14 GALNT17 GALNT9 GALR3 GARNL3 GBP2 GBP4 GBP5 GCNA GDA GH2 GJA5 GLB1L2 GLB1L3 GLI1 GNG7 GP1BA GPAT2 GPD1L GPR155 GPR158 GPR32 GPR45 GPR63 GPR78 GPR85 GPRC6A GPRIN1 GPSM1 GPX3 GREB1 GRID2 GSDMB GSDMD GSTM5 H2BW2 HAGHL HAL HAPLN3 HCAR1 HCN2 HDGFL3 HEPHL1 HES7 HEY1 HEYL HGD HLA-G HMGCS2 HMOX1 HMX1 HOXB13 HOXC10 HOXC4 HOXC6 HOXC9 HPN HPSE HS3ST1 HSD11B2 HSD17B14 HSPA12A HSPA2 HSPB1 HTRA3 HTRA4 HVCN1 ICAM5 IFI16 IGDCC4 IGSF8 IL12A IL16 IL21R IL23R IL2RB IL2RG IL36R IL6 IMPDH1 INHA INSIG1 INSL6 INTU IQCH IQCM IRX3 ITGA1 ITGB2 ITGBL1 JAKMIP3 JMJD7-PLA2G4B JPH1 KANK3 KASH5 KATNAL2 KCND3 KCNE3 KCNH3 KCNJ13 KCNJ6 KCNJ8 KCNK10 KCNK5 KCNK9 KCTD17 KDM5D KIAA1210 KIAA1671 KIF12 KIF21B KIF26A KIF5A KIF5C KLC3 KLHL11 KLK2 KLK7 KNDC1 KRABD2 KREMEN2 KRT14 KRT81 L1TD1 LAMB3 LAP3 LBH LCNL1 LDHD LENEP LEP LFNG LGALS1 LGALS12 LHB LHX2 LHX8 LIMCH1 LINGO1 LIPG LMO1 LMOD2 LRRC32 LRRC36 LRRC63 LRRC8E LTBP4 LTK LY6K LZTFL1 MAGEA10 MAGEA11 MAGEA12 MAGEA3 MAGEA4 MAGEA6 MAGEB1 MAGEB16 MAGEB2 MAGED1 MAGEL2 MAMDC2 MAOA MAP4K1 MAP9 MAPK10 MAPK11 MAPK15 MAST1 MATR3 MCAM MCCC2 MCEMP1 ME1 MEIOB MEIS3 MGST1 MICALL2 MILR1 MLXIPL MMP15 MMP17 MMP2 MMP9 MN1 MPP3 MRC2 MRGPRX2 MSR1 MTMR7 MTUS2 MUC4 MX2 MYLK MYLK4 MYMX MYO15B MYO18B MYO1D NBPF14 NBPF26 NCALD NCCRP1 NCR3LG1 NDRG2 NDRG4 NEB NEFH NEIL2 NES NEU2 NEURL1B NFIA NKD1 NKX2-2 NLRP1 NOTCH2NLA NPDC1 NPIPB6 NR1H4 NR4A3 NRN1 NRTN NRXN2 NSUN2 NSUN7 NTF3 NTN5 NXPH3 NXPH4 NYAP1 NYNRIN OBSL1 ODAD1 ODAD3 ONECUT1 OPHN1 OPN5 OPRK1 OPRL1 OR51B5 OR7C1 OSMR OTX2 P2RX7 PADI3 PAEP PAH PAK3 PALM3 PAPLN PARP12 PAX6 PCBP4 PCDH18 PCDHGA3 PCOLCE PCP2 PDE1A PDE1B PDE1C PDE2A PDE4B PDE5A PDE6C PDE9A PDPN PDZD7 PELI1 PGBD5 PHF19 PI15 PIGZ PIK3R5 PIWIL2 PLB1 PLCB2 PLCH1 PLD6 PLEKHG4 PLGLB2 PLK5 PLOD1 PLP1 PLPPR2 PLPPR3 PLTP PNPLA7 POLE4 POMK PORCN POTEF POTEG POU2AF1 PPFIA3 PPIL6 PPM1E PPM1J PPM1N PPP1R13B PPP4R3C PPP4R4 PRELID3A PREX1 PROX2 PRPH2 PRR9 PRRT1B PRRT2 PRSS21 PRSS53 PSAPL1 PSD PSG3 PSTPIP1 PTGDS PTPRS PVR PXMP4 QTGAL RAB3D RAD54B RAI1 RAMP1 RAP1GAP RAPGEF3 RARG RASD2 RASEF RASGEF1C RASGRP1 RASIP1 RBFOX3 RBM44 RBM46 RBMY1A1 RBMY1B RBMY1D RBMY1E RBMY1F RBMY1J RCN3 RCOR2 REEP6 REL RELL2 RGPD8 RHBG RHOBTB3 RIMBP2 RIT2 RNASE1 RND2 RNF157 RNF212B ROBO3 RPL3L RPS4Y1 RPS6KA2 RRAGD RSPH10B2 RTBDN RTN4RL1 RYR1 S100A5 S100A6 S100A9 S1PR5 SAA1 SACK1F SALL2 SAMD11 SAMD5 SARDH SAT2 SBSN SCARB1 SCHIP1 SCIN SCNN1D SDC2 SEL1L3 SELENBP1 SEMA4A SEMA4G SEMA6B SEMA6C SERPINB6 SFXN3 SH2D1B SH2D2A SH3BGRL SH3TC2 SHC2 SHF SHH SHOX2 SHROOM4 SIK1 SIPA1L2 SLC12A3 SLC13A4 SLC14A2 SLC16A12 SLC16A2 SLC17A7 SLC1A2 SLC1A6 SLC1A7 SLC25A12 SLC26A4 SLC28A2 SLC2A4 SLC30A3 SLC34A2 SLC35E4 SLC35G2 SLC38A3 SLC41A1 SLC44A5 SLC49A3 SLC4A3 SLC4A9 SLC5A10 SLC5A11 SLC6A16 SLC6A19 SLC7A2 SLC8A1 SLCO1A2 SLCO1B1 SLCO4A1 SLITRK5 SMAD6 SMARCB1 SMARCD3 SMIM10L2A SMIM30 SMO SNAI3 SNCA SNCAIP SNX15 SORL1 SOX8 SPACA6 SPAG1 SPANXC SPANXN5 SPATA18 SPATA20 SPATA32 SPDYE2 SPEG SPESP1 SPHK1 SPINK5 SPMIP5 SPMIP8 SPMIP9 SPON2 SPRY4 SPTBN2 SPTBN4 SRRM5 SSTR2 SSX4B ST6GALNAC3 ST6GALNAC4 ST6GALNAC5 STAB1 STAC2 STARD8 STMN3 STPG4 STRC SULT1A1 SUSD3 SVOP SYN2 SYN3 SYNGAP1 SYNGR4 SYT5 TAF1L TBC1D10C TBC1D16 TBL1Y TCAP TDRD12 TENM1 TERT TET3 TEX14 TEX19 TFAP2B TFF1 TFF2 TFPI TGFB1 THEM5 THPO THSD7A TKTL1 TLE2 TLE6 TLR7 TMC3 TMC6 TMC8 TMCO4 TMEM130 TMEM163 TMEM178B TMEM184A TMEM200B TMEM220 TMEM269 TMEM31 TMEM59L TMPRSS4 TNFAIP2 TNFRSF1B TNFRSF8 TNNI3 TPM2 TPPP TRIL TRIM17 TRNP1 TSC22D3 TSKS TSPAN18 TSPEAR TSPO TTC22 TTC39A TTLL10 TTYH2 TUB TUBA4A TXNIP UBAP1L UCN2 UCP2 UGT2A1 ULBP2 UNC13A UNC79 UNC93A USP37 USP9Y UTY VASH1 VASH2 VAV3 VDR VPREB3 VSIR WDR7 WDR90 WIPF1 WNK2 WNT10B WNT5A XAGE3 XIRP2 XKR6 YBX2 YPEL2 ZCCHC24 ZDHHC8 ZFY ZNF175 ZNF197 ZNF23 ZNF296 ZNF300 ZNF366 ZNF385C ZNF532 ZNF608 ZNF610 ZNF699 ZNF831 ZNF99 ZP3 ZSCAN1 ZSCAN32
